Gene lists read by software from the paper's tables and supplementary files (Rummagene). Names were converted to human gene symbols, whatever the organism studied; row order is not kept.

Genes (44): GNAS, ATM, APC, IDH1, KDR, HRAS, PTEN, CDH1, PTPN11, JAK3, MET, FGFR1, CSF1R, NOTCH1, FGFR2, MLH1, CTNNB1, STK11, FGFR3, SMAD4, FBXW7, HNF1A, RET, KRAS, SMARCB1, RB1, MPL, VHL, AKT1, ERBB4, FLT3, KIT, SMO, ERBB2, PDGFRA, BRAF, CDKN2A, NRAS, EGFR, PIK3CA, SRC, TP53, ALK, NPM1
Column: srep05907-s1.pdf-0-ABL1
Caption: Supplementary InformationSupplemental Information

Genes (45): ALK, NRAS, IDH1, PIK3CA, AKT1, ABL1, EGFR, GNAS, SRC, PTEN, RB1, ERBB2, FGFR2, CDH1, BRAF, MPL, SMARCB1, RET, CTNNB1, ATM, PTPN11, PDGFRA, KRAS, MET, VHL, KDR, SMO, STK11, NPM1, NOTCH1, CSF1R, FLT3, KIT, JAK3, SMAD4, FGFR1, MLH1, FGFR3, HRAS, HNF1A, CDKN2A, TP53, APC, FBXW7, ERBB4
Column: srep05907.pdf-1-Table_5_Mutations_including_Missense_point_mutations_deletion_insertion_frequencies_in_45_genes_737_loci_in_CD1171_and_CD1172

Paper: PMC4118194
